Source: Rummagene, which extracts columns of genes from supplementary tables. Genes are given as human symbols even where the study used another organism, and not in the table's order.

Genes (17): PSMD1, RPS13, RPS15, RPS16, RPS17, RPS18, RPS19, RPS20, RPS21, RPS23, RPS24, RPS25, RPS26, RPS27, RPS28, RPS29, RPS5
Column: materials-16-01032.nxml--ID
Caption: A total of 29 FE models were built, referring to the above modeling procedure. **Table 4**  Parametric design of FE modelsS1S2S3S4S5S6S7S8S9S10S11S12S13S14S15S16S17S18S19S20S21S22S23S24S25S26S27S28S29

Paper: PMC9921134
